Gene lists read by software from the paper's tables and supplementary files (Rummagene). Names were converted to human gene symbols, whatever the organism studied; row order is not kept.

Genes (2159): LTF PLCL1 MALRD1 CHMP4B MARCHF1 PTP4A1 TIAM1 STK33 PCDH15 PAOX GAB4 MPHOSPH8 NPLOC4 NTRK2 EFNB2 ARVCF PIWIL1 OBP2A GALNTL6 ESRRB SGIP1 RAPGEF4 KCNC3 KLRG2 CDK14 PALM2AKAP2 IL16 ROS1 CIMIP2C SLCO1C1 SLC16A10 CCDC88A VPS54 FTCDNL1 GLI3 DIPK1B IGFN1 AK4 RNF212B PTPRD MBD3L2B MSI2 CDK6 MINDY4 CHID1 TNRC18 ANK1 B4GALT1 KIAA1549L PPIF PRRX2 FBLL1 TTLL5 SORL1 ABHD10 LZTFL1 CLCA1 AXIN1 TLL1 TENM3 CFAP46 PTPN7 HMCES HOOK1 FAM209B CUX2 ELOC DNM3 ZNF804A PID1 SFXN5 STX11 SLC7A11 DGKI ZFPM1 GSX1 TNC CLIP4 SERINC2 CDH17 GRIK3 MEGF11 PIGZ PDZRN4 AEBP2 USP47 KCTD1 NLGN1 CCDC148 TSPAN5 UTP25 ITPKA PTGR2 RBM19 TCHP RIMS2 N4BP2L1 EML6 DDAH1 JUP DUSP29 CDYL2 CRISPLD1 ARHGAP24 GPX6 VAV2 ARAP2 ILDR1 ZEB2 TNNI3 PDCL2 IL1R2 GPALPP1 PAMR1 ANKRD29 PFN2 ANKS1B SERPINA5 WNT5B MMP16 PRR5L KIFC3 OSBPL6 CCDC40 FAF2 UNC13C MUC22 RDH5 SRP14 MRPL47 MYL2 DENND4C MTHFD1L CCK PRKAR1B FGFR2 RARG SEMA3A BACH2 CEP135 CACNA1E SYNE1 PYGM GALNT10 PPP1R13L CR2 CEMIP2 RASGEF1C GNE GALP DOCK4 TM4SF18 PLCH1 RPS29 CCDC7 KCNJ15 PDCD1LG2 LRP1B PPM1K CAPZA1 ZBTB8A SMIM24 NPR3 CNKSR3 GRIK2 WDR72 NKX2-1 S1PR5 MAP3K7 KIF16B SPRR1B ARFGEF3 DUSP10 SLC67A1 COQ3 RGS6 UPP2 ATF6 DSEL IMPACT MLLT1 STPG1 LAMC2 RAB31 DMTN MGAT5B JAZF1 TRABD2A SYNJ1 PTPRS ZNF91 PLA2R1 RFX8 TMEM132B CADPS ANKRD40 TLR2 HIP1 SUGP2 CLIC5 C12orf42 PRDM15 FRMD3 ZNF19 PACRG MLX SCAPER HTT LRBA MYF5 ADAMTS8 SSBP2 TBC1D2 MYH11 PTGER2 PITPNC1 ST6GALNAC5 KCNQ4 RUNX1 EXOC3 SHROOM3 PABPC1 ZNF496 CTNNA1 AGBL4 INPP5A BCL2L11 KRTAP19-8 COQ6 NTM DICER1 MRPL21 HECW1 COMT RHBDF1 CACNA2D1 SV2C TTLL7 PDK1 KHDRBS2 LDAH DIS3L2 CCDC190 ANTXRL RAB37 ECEL1 GARNL3 DLX3 TENM4 TRPM7 INPP4A CEP55 TCF20 ADCK5 MEIS2 ABCB1 ICA1 FAXDC2 ATG16L1 ATP8A2 ABCG1 FAM53B OOSP3 ITGA2 EPSTI1 KALRN GPR15LG EN2 PCSK2 GCFC2 FAM135B FN1 MOB3C PPP1R16B ALPP DUSP13B CCDC85C TMEM71 XKR9 HUNK REXO4 HMGA2 FAM169A OVGP1 MSANTD1 GM2A BMPER ESYT3 THEMIS GAPT NDC1 GSDMA LRWD1 LIN7A TGM6 COL26A1 FAM171A1 SLC6A6 PRR33 CLMP RBM28 GRIN2C RUFY4 MCTP1 OTOF LRFN2 TMEM236 LAIR2 TAF2 UMOD SLC5A12 CNR1 VCPKMT COL6A6 ADAM28 MAD2L1 ZNF536 SSUH2 WWP2 MYSM1 CNBD1 PROM1 HHIPL1 LRP2BP XXYLT1 ATF6B C4orf17 NDUFA8 ANXA13 ADAMTS16 CHST6 BIVM CERT1 LIMCH1 UPF3A ANKRD26 RAB38 LRRC4C SCARA5 NARF DISC1 LTBP1 ATP11A GLYAT ARHGAP31 APBA2 SLC19A1 CD36 PREX2 SLC9A9 KRT7 SMG1 PTBP3 ELAVL2 DCC FGF22 PDGFRL AKAP6 ADAMTSL1 FHIT AKAP12 FAM151A KCNN3 MPP7 TPST1 WWTR1 THRB FOXK2 B4GALNT4 SLC13A1 DPEP3 PLK2 ZNF276 PLD5 CATSPERB SLC10A7 KCNJ5 PDLIM2 MYOM2 C8orf89 PLXNA2 TMPRSS11D LGR5 PTPRM PLSCR1 SLC36A1 SCUBE1 ARL15 ERICH6B SLC1A1 RTN4RL1 MOCOS ARHGAP15 SRGAP3 EPHA6 AP3S2 SMPD3 NLRP2 MAP1B HPCAL1 CACNA1C CERS4 TRIM69 FTO LIMD1 SNX16 DNAH11 NPAS3 PALLD CIBAR2 ZNF316 ELP2 ZNF804B MAPKAPK5 TMEM14A B4GALT7 COL4A1 KRT23 PANX2 NPC1 UBXN7 ZNF618 ADAM12 ITPR2 CTNNA3 SLC25A21 SPSB4 PDZD8 NDC80 GCG PTPRG TMPRSS9 TMEM63C RNLS ADM2 DENND1A SPACA7 C18orf63 MRLN KLHL36 NAT1 NEURL1B TNRC6A RPE PTPRE PRKAG2 BBS9 VWC2 SLC9A8 AHNAK SLC30A5 MRPL14 CTNNA2 TOLLIP BABAM2 TCERG1L METTL21C SYNGR2 PEX14 THADA HHAT SLC5A4 TARS3 C1QTNF2 FBXL4 USP15 AGPAT4 MYO16 PPWD1 L2HGDH NSMCE2 RAPGEF5 ELAVL1 ZBTB16 ZBTB20 DAD1 KBTBD12 CRADD CA8 CALCOCO1 ZNF385D PBLD PDE10A SDK2 CABIN1 GSE1 MAPK8 DNAJC21 CTNND2 FANCL RNF32 TRPA1 SLC12A8 BCL11B CD96 OR8D2 CEP83 CERS3 PRKN PDE6A TRDN SPSB1 LRP2 ADCY8 EEF2 ID4 TRANK1 TNFAIP8 HERC6 ZNF518A LDLRAD3 ACSL1 VPS4B ATP2B4 UBE2J1 SINHCAF PTPRZ1 DOCK1 NAV2 ATXN10 WDR49 RD3 RBMS3 KIRREL1 SLC22A15 GPX5 MAGI1 RELL1 TMC6 CDKL1 TM7SF3 FBXW11 HARS1 BPIFB3 COL4A2 DNAH9 PDZD2 SGCZ WDR17 SERTAD4 DMRT2 PPARGC1A FGD3 BNIP2 STRN3 ADARB2 RUFY1 RBFOX1 ETV7 NTNG1 RPRD1B ARHGAP18 AP2M1 ABTB3 EPHA7 TRERF1 TUSC3 DOCK2 IL1RAP DTHD1 PLCG2 BPGM SCN10A NLRP14 MAD1L1 TAS1R3 FER1L6 AQP4 DIAPH1 CFAP61 NTSR2 DNAI7 COL22A1 YAP1 BPIFB6 SEMA5A ST6GAL1 SBSPON LITAF LHFPL2 USP33 LDB2 NRXN1 ZNF143 FMNL3 SNPH DNAAF1 USH2A TRIML2 IFT54 ABCA4 IQCJ-SCHIP1 KDM4B DLGAP1 DPF3 TRPM3 GLP1R NEUROG3 COX7A1 RPTOR ABCB11 FGFR1OP2 MUC21 TMEM163 CYFIP1 TNFAIP3 NFATC1 PHF19 DSCAML1 NFAT5 SDK1 PGGT1B NRCAM PSMA8 RHBDD2 NMT2 GRID1 NR3C2 STXBP6 ZMYND8 CAMK4 PLEKHD1 ICE1 SLC8A1 C9orf72 JAKMIP2 H2BC5 STXBP5L BIN2 UGT1A5 SLC7A2 ARHGAP23 ABCB9 RHOBTB3 NXPH1 ITGA6 SNCA AUTS2 MCC TMEM255B PRSS16 NTRK3 RHBDL2 RDH14 ATP8A1 CNTN3 AK5 PGM1 GCSAML TNFRSF13B NELL1 EGF CCR6 ZCRB1 AP1M1 CPPED1 CHRNA9 CELF4 RALA COPS4 MATN2 CACNG2 SLCO6A1 CACNA1A KMO SLC6A3 CXXC1 SLC8A3 ZSCAN4 MACROD2 DIDO1 USP43 DNMT3B SLC44A1 SLIT3 MUC16 ANKS1A ARHGAP42 ENPP6 GPR151 CARNS1 SYT1 UCK2 CYBC1 AP3M1 DTX1 ITM2C DGKH APBB1IP DPP10 KCNIP4 FAM20C PNPT1 BSND NEK11 SV2B SLC35F4 CABP1 ANO6 NDUFB7 CYP2B6 STRN SIPA1L2 SLC28A1 DDX59 ZNF517 BCAS3 HHLA2 ASXL3 TBC1D1 SEZ6L IFT74 BRD2 NOB1 RFC3 ATOSA CHRM3 NCAPD3 FOXN3 MCPH1 EHF GBF1 INSR CAPN5 RBM20 PCDH9 F7 PRR16 PAPSS2 RP1 HDAC9 MYRFL PKP4 LAMB1 CREBRF TSPAN18 KIR3DL3 MINDY4B MCM5 PARD3B DZIP1 MAN2B2 SUGCT FAS HOXC5 SLC25A26 TCP10L SHANK2 TLE5 MFAP4 PKD1L2 SH3GL2 RFXAP KRT84 LAMA5 STX8 SMAD2 HECW2 RGS12 SLIT1 ASIC2 NECTIN2 SFMBT2 GALNT17 GABARAPL1 FAM117A DNAJC8 LACC1 ZMIZ1 NCAM2 AGBL3 FAM13A PCM1 SORCS1 CLEC2A SNX31 MTUS1 TAFA2 SLC44A5 NOL11 NDUFAF5 PI4KA SH3BGRL2 SH3GL3 KCNN2 ZNF12 FOXP4 PRICKLE2 NRF1 LRRC7 PVALB SPMIP2 VWA8 SHLD2 NR0B2 TEX30 PDGFRA EPHA8 DIMT1 BTBD9 MBOAT1 CENPE FLRT3 VWDE ABCF3 FGD5 PTGDR2 FAM167A PEX5 LCORL PRKCQ ITGA3 SAYSD1 AGO2 HSD17B2 EPB41L4A NEGR1 TUNAR SH3BP5L COL24A1 LINC02210-CRHR1 KCNA6 SPIDR LRMDA ZNF423 SPATA3 ATP7B UGCG BDH1 JAM3 TAFA5 PLEKHG1 CAMKK2 KIRREL3 UBE3C OR4D2 MS4A10 PHTF1 NPAS2 RNF146 GYPC CPNE8 NOTCH4 KCNA2 SLIT2 TMEM117 KCNJ11 MAP4K2 ANTXR1 PLEKHA7 MTHFS ABI3BP ERC2 FBXO2 TLCD4 DPYSL2 C7orf57 ADGRB3 CC2D2B SAMD4A BPIFC PPP2R5E ALAD KDM3A NPFFR1 CDC25B ZEB1 SLC4A4 MINDY3 DPYD PARD6A OPALIN RRAGD REEP1 TRIO C5orf63 OSGIN1 C10orf95 VEGFC HHIPL2 MMS22L IDE MAPK10 TRAF5 PTH2R PDPN ZNF26 ALK CCSER1 FLT4 MYBPH MAMDC2 DNAH8 ARSG CLEC7A CHL1 NKAIN2 LCP2 SCN3B NAA40 ADGRL3 PLCZ1 PLEKHH2 KCNQ1 DNAJC5 NOS1AP NBEA CNTNAP5 CHAF1B TEX2 IMMP2L OCA2 LARGE1 UPP1 SLC25A48 CCDC170 CYP4V2 TBC1D22A WNT7B SI STK10 GRIN2B KCTD5 HIVEP2 WDR33 TM2D2 LMO7 SLC7A7 NAALADL2 COL5A1 PKP1 TMPRSS15 FAM81A RHNO1 ZNF547 GBP7 BMP2 KRT4 C10orf67 TTC6 PTPRR PLCL2 NRDC GRIK4 NUB1 ST6GALNAC3 DNAH10 CAMK2B HMGB4 LNX2 ACSS3 SCUBE2 YIF1B F13A1 ERG RTCB FRMD5 TRPS1 ZDHHC21 SVIL DGKG COL15A1 TLN2 FMOD ELMO1 DPP4 ALX4 LASP1 PCDH7 RNF217 ANKIB1 TMEM86B FA2H KRTAP19-7 HYCC1 PLA2G4C SEL1L2 AHR PCP4L1 KLK11 TNR DAPK2 DYM TRPM1 TSKU CAP2 F10 EVI5L TOGARAM2 NXN YTHDF3 PLPP4 EIF2AK3 TBCE BECN2 CAPN2 BTBD8 CADM1 NR5A2 DRC9 RYR3 TCL1B NDUFAF6 SCRG1 HDGFL1 NRG3 SYNE2 KRT40 ADGRE1 OXTR SLC17A9 ZNF385B SLC16A9 AGAP1 CCDC57 HKDC1 GLRX3 DNAJC3 SLCO2A1 C8orf34 FBP2 PRR15 MICU3 LATS2 DSG3 FIBCD1 MRGBP ACOX3 ANPEP CHST1 RAP1GAP ODAD2 DHFR2 CHRNA4 ERVMER34-1 CA6 KRTAP5-6 CRYBG2 FGF17 COL25A1 CDH23 MYH7 AGMO ANKFN1 DSE ARHGAP22 CERS6 SLC17A6 SSPN MYLK4 ITFG1 AMPH TMEM82 NAV1 PARP6 ETV6 APOA4 ZFR GPC5 SMC3 DELE1 UNC93A POLR3B WDR83 ZFC3H1 TM4SF20 KLF12 CNTNAP4 DYNAP PDE3A SBF2 MAP3K5 CNTN6 CSNK2A2 KLK6 PNP CAPN1 ITLN2 NFIB DNAJC5B XYLT1 PRDM2 CYB5A STUM TTC28 MTCL1 OLFM2 ADAMTS17 GALNT2 PTGER3 E2F3 TPD52L1 SETDB2 HS3ST4 MIA2 FBXL18 TRIM61 FARS2 DHRS7B TMPRSS5 SPC24 FGD6 SORBS2 KIF26B CFAP52 CLASRP MICAL3 CHD6 HLA-E SSX2IP ST13 TFDP2 WDR1 MED9 DCLK1 CACNA2D3 CLDN1 WWOX CYB5D2 HEMK2 ANKRD60 TIMD4 MERTK PDXK NUCB2 TMTC1 TEP1 SPDEF MRPL28 TMTC2 PREX1 VRK1 SNRPN AK8 ZFPM2 RHEX LSP1 ARHGAP44 USP2 EPS8L1 SOX5 COG5 CLEC1A CA10 GUCY1A1 GALNT18 CORO2B TMEM33 TCEA3 HACE1 ZSCAN18 ZNF717 CFAP418 DTNA TMCC2 ULK4 MAP3K12 GTF2F2 GULP1 IL2RA TBXAS1 NNMT RIPOR2 PLXDC2 ACKR5 CHRM2 OBSCN MMP2 ATP6V0A1 SMARCAD1 ALS2CL LPIN1 COL13A1 UNC5D ANKDD1A CHMP5 MTX2 CHAC1 SMIM12 CFAP97D2 TFG BRINP2 TM9SF3 MBTPS1 CCDC174 CREB3L2 ZNF704 NGRN HIPK2 NLRP11 DYTN RHOH F5 ISM2 BANP SELENOI ANXA11 ABHD17C CDH22 UNC5B SPATA4 DHRS1 IFNGR2 MYO5A TBC1D5 CABS1 PUS7 DSP SCYGR8 CPVL LRRK1 CABCOCO1 KCNQ3 PLEKHS1 IL18RAP PLAGL1 LRRC75A ELAPOR1 CDHR3 RPS6KC1 KIF1A MYT1L TGFBR1 BLM HSF2BP ROBO2 EPYC MCM10 OSBPL10 SYT5 MED13L XIRP2 SLC29A3 PKHD1 CDSN IGFBP7 FREM2 EFCAB6 PRDM6 CALCR ESPNL WDR77 BIRC2 STEAP3 ANKRD44 PCDH17 THSD7B MAP3K9 PPP1R3A FGGY PSME4 GAP43 CNTN4 EML4 LYSMD4 KLHL23 TNFRSF10B HOXA6 SLC4A10 PIEZO1 LSAMP DLG2 DLGAP2 VAC14 RIT2 COLEC12 MICU2 PTPRU MRE11 WDR35 SLC22A23 KLHL29 NRG1 B2M QSOX2 TRIM5 QPCTL ATP6V0A4 EVC GRM4 BTC SEMA3C BCL7B CUBN TLL2 ABAT THOC5 MAF CFAP141 TMCO4 MYOM1 PDSS1 HPSE2 C1QTNF1 FKBP6 MYO9A EIF3A ATP10A GNAT3 AKAP9 TCF24 SLC28A3 ITIH5 PROX2 CSMD3 RARB RETREG1 PRR23E TRHDE ATP8B4 SMG7 ARHGEF12 PHC1 GANC MDM2 POC1B TRAPPC5 ADAMTSL3 PIGF SPEF2 LCOR CARMIL1 RNF19A HS1BP3 CELF2 S1PR4 HOXA13 MYOF SH2D4A WRAP73 ACACB KCNA3 SLCO4A1 L3MBTL4 RGS7 TENM2 STAC HEG1 SLC16A5 SPTBN1 SUPT3H CASR LYZL4 ATP9A TPM3 EIF4G3 CCDC50 BRINP3 ABO AOC1 CDH2 ARID1B PPIAP59 TIAM2 MEF2C CPE CCDC141 GBP6 HYDIN GRAMD1B NXPE2 MAP3K21 SERPINB5 RELN GNA11 DHFR ABCC4 PATJ NTN1 FSIP1 DCLK2 SLC45A3 ANK3 TNNI3K MYH6 TOX MYH10 PIEZO2 PCTP LARP4B CDH13 PPP2R2B SLC4A8 TOX2 SNTB1 CDK8 LIMK1 TSLIG1 COLGALT2 LRRC74A SAMTOR EXO1 CSMD1 PDCD11 ETFRF1 RPAP3 ZC2HC1B SMARCD2 GMDS KDM4C SLC45A2 ZFHX3 ZBED3 ARL8B QKI AGL ALPK1 BBOF1 C4BPB MKX KCNQ5 EDNRB ME3 COA5 ANKRD33B GNA15 ANTXR2 NGEF PLCB2 SHISA9 LMO1 SIGLECL1 LAMA2 PKNOX2 AKAIN1 PCSK6 SLC2A7 ACOT11 ECH1 MCOLN2 SUCLA2 SPTLC2 HTR1E MYRF SHTN1 GRK1 BAALC FRK ODAD1 TMPRSS13 TMEM156 ME1 LGMN RGS5 ARL13B SLC26A4 RNF220 PCSK5 KLK10 TMEM132C CEP112 PRIMA1 TES CAVIN1 CD300H DDC FAM174B CABLES1 BTNL2 IQGAP3 SIM1 LHFPL3 CENPB CA5A DENND4A GLRX LDHC ENOX1 GPAM ZNF555 CNEP1R1 CWC22 FNTB TMC1 ZP4 VAV1 MEAK7 GLB1L2 RASGRF2 MMAA SMAD6 PSD3 EPB41 RASD2 CHCHD6 DNAH2 FSTL5 TOMM40 BCL7C PEX5L C1GALT1 TSHZ2 KCNH7 WLS PDE7B CREB5 CTSO GSTP1 CRISPLD2 EYS RNASE7 CUEDC1 IRS1 SLC41A3 ITK WASF3 PIK3C2G KAZN GLI2 MGLL IFT43 ZNF609 SSR2 ABCG2 HSPA12A NFIA ADGRF5 ERCC3 BCL2 FNDC3B CFAP36 HIVEP3 MMP26 AMPD2 GNG2 FGF1 C3orf38 ENTREP2 CFAP95 PTPRT GSAP SYN3 FYB2 CLVS1 EFCAB11 PYROXD2 DDIT4L ACAN CCDC149 SPATA16 COG6 AK7 FAM20B UGT1A6 EIF3D GPR142 TTC27 UNC5C DEFB135 MMP11 PKIB RUNDC3B TRPM8 RGS20 NFATC2 AGBL1 IL17B CPNE1 MAML3 CACNB2 EPB41L1 ARPIN FGF18 ADISSP MIGA1 CELSR1 SOS2 MKLN1 SGCG SYCE3 SNX30 MECOM MS4A12 CMTM8 CACNG3 ABR KLK7 OSBPL3 SLC39A11 PMEPA1 PPA2 KCNK13 TP53I11 LOXL2 KDF1 ANGPTL1 LPP SAAL1 TANC2 LRRC20 PNLIP NRAP LINGO2 KLHDC4 NGF PZP SEMA6D PPARA NCOR2 ARMH4 PHF2 SYNGR1 CEACAM20 ST18 DCAF5 GRM5 ESRRG NECAB2 KCTD15 ANKRD50 PRR5-ARHGAP8 PPFIA1 PNPLA1 MME TMEM170A ROBO1 DDX60 TGM2 LMNTD1 OLFML2B EXD1 FOXRED2 TMPRSS11E SLC36A4 THNSL2 NRAS UPK3A NUDT5 PDLIM4 DROSHA UGT1A9 TEKT2 PLB1 RNF130 TMEM94 ASPH FGF14 ERCC6 IDUA ZNF835 RAB11B CFDP1 KATNBL1 EBF3 VWF C4BPA ZNF326 KCNS3 KCNJ6 ANGPTL3 SOX6 KRT3 NDUFV1 ZNF473 NSD1 CNTN5 BARX2 HIVEP1 FBXO17 ABLIM2 EEFSEC KIAA0586 SMCHD1 PRKD1 VIPR1 BLTP3A TNPO1 CALD1 ANAPC10 LYPLAL1 GRIP1 PAPPA2 EIF2AK4 LNPK DHX37 SNRPC MAP1LC3B2 KCNA5 WFDC1 DSCAM XRCC4 ADAMTS12 HAPLN3 CWF19L1 UBE2Q2 DYNC1I1 SNAI3 DOCK8 SGPL1 DCUN1D1 ZNF724 MAP3K20 PARM1 CFAP20 SGCD ATP6V1B2 BIRC6 MTUS2 PDGFC USP3 APBB2 CDH4 UGT1A4 SETD5 TBCD GAB2 DHTKD1 CPN2 KCNMB4 TRPC1 TRAF7 LOXHD1 CDH12 EPHX1 NDFIP2 EGFR DNAJC10 KHDC1 RPAP1 GNAI1 EIF2S3B SKAP2 LMX1A GLP2R DOK7 RALGAPA2 NALCN PAX2 GLIS3 IRF2 NEK10 ACAP2 RIMS1 TAP1 CEP63 MLLT3 AHSP TET1 FOXA1 FLI1 JHY INTS8 SERINC5 TBC1D4 HLA-G JAKMIP3 TP63 TXK SPOCK3 WWC1 RAB28 TACR1 FLYWCH1 FAM151B TBC1D12 TBX21 SORCS2 ZNF48 DPH6 DRC1 AIF1L TOP1 SLC14A2 ANGPT1 KNL1 CTBP2 PRDM11 DNAH5 HBE1 KCMF1 SYNPR PODXL GABRB1 ZMAT3 PHACTR3 MSX1 KCNF1 NLRC5 ATXN1 ZNF282 CASP7 CSRP3 NSUN2 ZFR2 ACTR3B MAGI2 SACK1G DAZAP1 RERGL ABHD2 MOSMO GUCA1A KIF19 ANKRD6 PELI2 ARHGAP10 SLCO1B1 AFAP1L1 VSX2 GRID2 SNX5 RASSF8 TSPAN9 SVEP1 CNTNAP2 JAM2 SLC13A3 DGKB FAM107B PKNOX1 PSMC3IP TTLL10 AFAP1 CHRNA3 ALDH1A2 ALPK2 ZNF407 KCNMA1 ABLIM3 MRGPRX2 MLYCD NXPH2 ZMAT4 PSTPIP2 NRXN3 MSRA LRRC38 KCNH8 RCAN2 CMSS1 FGF12 ACADL ALDH1A1 MELTF FAM237B PLPPR5 DAB1 ARFGAP1 REEP5 ZNF469 PINX1 DDX47 ECE1 GPC6 ELSPBP1 STK32B CAPN11 CEP128 CHAF1A BRCA2 COL23A1 NUFIP1 GDA LHPP CCDC81 TMEM106B SNTG2 EGLN3 OSBPL1A CYP2C18 ELK3 OSBPL2 IQCE RGS9 SCAND1 C4orf50 PDCD2L TRIM22 ACTR8 KCNH5 CAMK1D CHUK SLC25A28 EVC2 SCN4A PTGER4 ROR2 SUMF1 ERC1 OPCML FBN3 TPCN2 GUCY1B1 TMX4 EXOG NCKAP5 TSKS PRDM16 ACYP2 CPM DAB2IP SLC22A25 STK35 TRAK1 SNX29 PRKCE ANK2 CMYA5 HRH1 CUX1 C6orf58 ITPR1 SNTG1 CCDC3 STARD13 ZNF827 CLEC16A ZNF429 UBE2QL1 OR13C4 KCND3 TTC39C SYNDIG1 GNAQ SHISA6 RNF227 TSEN54 ADGRV1 FBXL14 PADI6 SPRING1 SYT16 ADAMTS2 RFTN1 KCNIP1 ATG7 RUVBL1 POU6F2 ZNF653 PRLR PAPSS1 TSPAN8 STH C14orf132 PIERCE2 ASB1 AMOTL1 TMEM132D SH3PXD2A JAK1 KIAA1217 TMEM243 MLXIPL SIRAL2 SDS RAB30 PDSS2 WDR7 ATP13A4 PLEK2 NLRP7 NOP14 CCDC85A LTBP3 COL6A5 TSHR NEUROD2 PXDNL CEMIP ADGB TTC7B FRMD4A RALGPS1 PGPEP1L RASGRF1 TRIM38 TRAM2 BFSP1 ASTN2 PLA2G6 ERBB4 EPB41L4B ADGRD1 MTHFD2L GALNS SCN5A NSUN7 TMEM63B FLG SRBD1 SRRM4 TMEM86A PLEKHA4 ZNF366 EBF1 ENTREP1 CAMTA1 ADAMTS3 DMRT1 ATP2C2 PTPRN2 RNF150 GNGT1 CEP85L BBOX1 CNTLN CYBRD1 ACADS DENND5A BLACAT1 SPRED2 ALOX15B ANKH TACC2 TMEM74 HSD17B3 METTL24 PEBP4 CCZ1 UBASH3B HERC1 TENT5A MGAM2 PLCH2 PRMT3 ASB13 RTN4R MAPKAP1 UTRN OTOR RCSD1 DYNLT2B RORA S100A5 BST1 EN1 DPP6 AFF3 KCNMB2 QSOX1 STAT1 CRTAM CDC42BPB PIWIL3 OSGEPL1 KCNV2 ABCC3 RBMS1 NOX3 GRIA1 B4GALNT3 TAB1 SLC25A16 SLC24A3 SLC16A12 SETBP1 NUAK1 SCGB2B2 SRCIN1 BMP4 CAPN3 CD1A RGS17 CRMP1 OXR1 PRKAR2B COL4A3 GMNC SLC9A3 NADK2 ILRUN SERPINB8 DAAM2 POU3F2 HMCN2 PLXNA4 SEMA4D LIG1 RAB3C CTPS1 ZHX2 PLA2G7 ITGA11 DOK6 TRIM6-TRIM34 STEAP1B ABCC1 CPNE7 GALR1 GCNT4 PLOD2 SH3GLB1 ZBTB7C SEMA5B SCARA3 TVP23A CACNA2D4 SLC39A5 RHOU POR OR52I2 COL28A1 FBN1 CSMD2 CHAT CKMT2 MYRIP BHLHE23 RIC8B SPTLC1 GRM7 MAGI3 LUZP2 SLAMF1 ATP13A3 MAP7 TLE2 ZNF277 QRSL1 FMNL2 CALN1 ARMC3 PLCB1 MATK PDE8A FBXO39 FBXO38 NCR3LG1 SASH1 MGAT5 CRYGA SLC10A6 CBFA2T3 CPNE4 MAML2 OSBPL5 ZBTB14 EPHB1 ARAP1 SHANK3 NCK2 STK31 KLHL31 CPSF2 EGFLAM SLC12A3 PRICKLE1 KIAA0753 TVP23B TNIP3 MC5R DNER PARD3 SHLD1 MCM9 RUNX2 VEZT SRGN KERA GPD1L TMEM232 VAT1L SKA1 SLC15A1 HPS1 KIF1B LCMT1 FAAH FBXO47
Column: 40246_2022_440_MOESM6_ESM.xlsx-All_signif_associations-Unnamed_16
Caption: 2 for associations involving identified metabolites with p < 5 × 10–8; Additional file **6**  Additional file 6. Table S5. List of all genome-wide significant variant-feature associations

Genes (12): NRIP1 RBFOX1 NTRK3 SPIDR CTNNA3 RHOH ALDH1A1 GRIP1 CALN1 CSMD1 VWDE RPRD1B
Column: 40246_2022_Article_440.nxml--Candidate_genes
Caption: We calculated age and gender corrected feature intensities and included the top **1**  Genetically influenced metabolites. Significant genetic variant–metabolite associations at a genome-wide significance of p < 3.5 × 10–12 (= 5 × 10–8/14,342 features) are shownALDH1A1RPRD1BCTNNA3SPIDRPYROXD2**GRIP1NTRK3NRIP1RBFOX1RHOHVWDECALN1ACADL**CSMD1

Paper: PMC9730628 (part 2 of 2)
